Paper: PMC4611159
Gene lists read by software from the paper's tables and supplementary files (Rummagene). Names were converted to human gene symbols, whatever the organism studied; row order is not kept.

Column: fmicb-06-01153.nxml--Gene
Caption: Table **1**  Primers usedß-ActincalcineurinIDOIL-1bIRF-1JNKp38p44/42CD274SOCS1SOCS3STAT1STAT3TDO
Genes (8): CD274, IDO1, IRF1, MAPK8, SOCS1, SOCS3, STAT1, STAT3
